Source: Rummagene, which extracts columns of genes from supplementary tables. Genes are given as human symbols even where the study used another organism, and not in the table's order.

Genes (14): PSMA1, PSMA2, PSMA3, PSMA4, PSMA5, PSMA6, PSMA7, PSMB1, PSMB2, PSMB3, PSMB4, PSMB5, PSMB6, PSMB7
Column: v1.xml-Table_1-Gene_name

Paper: PMC5094860
